Source: Rummagene, which extracts columns of genes from supplementary tables. Genes are given as human symbols even where the study used another organism, and not in the table's order.

Genes (61): ANAPC2, ANAPC7, ARPC3, ARPC4, ATG7, BTRC, BUB3, CDC27, CLASP1, CLTC, COPS2, CTTN, DDX5, DHX15, ELAVL1, ELOB, FAU, FBXW11, FTL, GTF2F2, HERC2, HNRNPA1, HNRNPH1, HNRNPK, KIF2A, KIF5B, PABPC1, PCF11, PTBP1, RAB5B, RACK1, RAD21, RBM8A, RNF111, RNPS1, RPL5, RPS20, RPS24, RPS3, SF3A2, SF3B1, SNRPD3, SNU13, SNW1, SRSF1, SRSF11, SYMPK, TFRC, TMED10, TOLLIP, UBE2D3, UBE2L6, UBE2N, UBE3A, USO1, VAMP3, VAMP4, VHL, WASL, WWP1, ZW10
Column: peerj-09-12369-s004.xlsx-hubba-Gene_name
Caption: 1,807 nodes and 15,634 edges. A total of 61 hub genes were screened out (**Table S4**)  Details of the scores of 61 hub genes in nine scoring methods.Yellow cell indicate gene that is independently regulated by a miRNA in the miRNA-mRNA network. MCC, maximal clique centrality; DMNC, the density of maximum neighborhood component; MNC, maximum neighborhood component; EPC, edge percolated component  Click here for additional data file

Genes (1455): AANAT, AARS1, AASDHPPT, ABCB7, ABI2, ABL2, ACLY, ACO1, ACO2, ACTB, ACTR1A, ACTR2, ACTR3C, ACVR2B, ADAM10, ADAM20, ADAM22, ADAMTS1, ADAMTS5, ADAR, ADCY1, ADCY6, ADGRL1, ADPGK, ADRA2C, ADSS2, AFF4, AGO1, AGO2, AGO3, AGPAT1, AGPAT4, AGPAT5, AGPS, AGRN, AHCTF1, AHR, AIMP2, AJUBA, AK2, AK3, AKAP1, AKAP9, AKT1, AKT2, ALDH5A1, ALDOA, ALKBH1, ALPI, AMDHD2, AMFR, AMOTL2, ANAPC2, ANAPC7, ANK2, ANKRD27, ANKRD28, ANXA2, AP2A1, AP3M1, APC, APEX1, APOA2, APOOL, APP, APPBP2, APPL1, APRT, AR, ARAF, ARAP2, ARCN1, ARF1, ARF3, ARF4, ARFGEF2, ARHGAP11A, ARHGAP12, ARHGAP21, ARHGAP29, ARHGAP5, ARHGEF18, ARHGEF7, ARHGEF9, ARID2, ARID4B, ARIH1, ARL1, ARL2, ARPC3, ARPC4, ARPC5L, ASB13, ASF1B, ASPA, ASPH, ASPM, ATF2, ATG2B, ATG3, ATG7, ATG9A, ATN1, ATP11B, ATP5F1B, ATP5MC3, ATP5MG, ATP6V0A1, ATP6V1B2, ATP6V1C1, ATP6V1D, ATP6V1H, ATP8A1, ATRX, ATXN7, AUTS2, AZIN1, B2M, B3GNT2, B4GALT1, B4GALT5, BAG1, BAG3, BAG4, BAMBI, BAZ1B, BAZ2A, BCL2, BCL2L11, BCL9, BDKRB2, BDNF, BECN1, BHLHE40, BHLHE41, BICD2, BIRC5, BMI1, BMP6, BMPR2, BNIP3, BPNT2, BRAF, BRD2, BRD3, BRD4, BRD8, BRF2, BRMS1L, BRPF3, BRWD1, BST2, BTAF1, BTG2, BTRC, BUB3, C6orf120, CAB39, CALM3, CAMK2D, CAMK4, CAND1, CANX, CAP1, CAPNS1, CAPRIN1, CARM1, CARS1, CASP2, CAV1, CBFB, CBL, CBX2, CBX3, CBX5, CBX6, CCL19, CCL2, CCNB1, CCND1, CCND2, CCNE1, CCNE2, CCNG1, CCNT1, CCNT2, CCP110, CCR7, CCT5, CD274, CD2AP, CD38, CD44, CD47, CD59, CDC25B, CDC27, CDC40, CDC50A, CDC73, CDH1, CDK19, CDK4, CDK5R1, CDK7, CDK9, CDKN1A, CDKN1B, CEBPA, CEBPZ, CENPL, CEP162, CEP170, CEP250, CEP97, CERS2, CFL2, CHD4, CHL1, CHMP2B, CHP1, CHPF2, CHRM3, CHRNA5, CHST11, CHSY1, CHTOP, CIT, CLASP1, CLIP2, CLOCK, CLTC, CMPK1, CMTR1, CMTR2, CNDP1, CNEP1R1, CNIH1, CNNM2, CNOT1, CNOT2, CNOT6, CNOT6L, CNOT9, CNR1, CNTFR, COA4, COG7, COG8, COL12A1, COL13A1, COL1A1, COL3A1, COL4A2, COL4A6, COL6A1, COL6A2, COMMD7, COMMD8, COMT, COPG1, COPS2, COX15, COX7A2L, COXFA4, CPSF6, CREB3, CREBRF, CRK, CRKL, CSE1L, CSF1, CSNK1D, CSNK1G1, CSNK2A1, CSTF1, CTDNEP1, CTDSP1, CTDSPL, CTNNB1, CTNND1, CTTN, CTTNBP2, CTTNBP2NL, CUL4A, CWC27, CXCL12, CXCL5, CYRIB, D2HGDH, DAAM1, DCAF10, DCAF15, DCTN4, DDB2, DDIT4, DDX10, DDX18, DDX20, DDX21, DDX3X, DDX46, DDX5, DEGS1, DENND1A, DERL2, DGCR8, DHX15, DHX16, DHX33, DICER1, DIMT1, DLAT, DLC1, DLG1, DLG2, DLG4, DLGAP5, DMD, DNAH3, DNAJA1, DNAJA4, DNAJB1, DNAJB6, DNAJC13, DNAJC2, DNAJC5, DNAJC6, DNMT1, DOCK1, DOCK5, DOLPP1, DPF1, DSG2, DSP, DST, DTNBP1, DUSP10, DUSP16, DYNC1H1, DYNC1LI2, DYNLL1, DYNLL2, DYRK2, E2F3, E2F5, E2F6, EAF1, ECT2, EDN1, EEA1, EED, EEF1A1, EEF1G, EEF2, EFNA1, EFNA5, EFNB2, EGFR, EGR1, EHD2, EHMT2, EIF1, EIF2AK2, EIF2AK3, EIF2B5, EIF3A, EIF3H, EIF4A1, EIF4A2, EIF4E, EIF4E2, EIF4EBP2, EIF4G1, EIF5, EIF5A, ELAVL1, ELF2, ELF3, ELL2, ELMO2, ELOB, EMC3, EML4, ENAH, ENTPD4, ENTPD6, ENY2, EP300, EPB41L1, EPHA4, EPRS1, ERBB2, ERBB3, ERC1, ERLIN2, ERP44, ETNK1, ETS1, EXO1, EXOC8, EYA3, EZH2, EZR, FAM13B, FARSA, FASN, FAT1, FAU, FBN1, FBXL14, FBXL19, FBXL2, FBXO11, FBXO31, FBXO32, FBXO41, FBXO44, FBXO5, FBXW11, FBXW4, FEM1B, FER, FGF2, FKBP15, FKBP4, FLNA, FLT1, FLT4, FMNL2, FMR1, FN1, FNBP1, FNBP1L, FOS, FOSB, FOXK1, FOXK2, FOXO1, FOXO3, FOXP3, FPGS, FRS2, FSTL1, FTL, FUT8, FUT9, FYN, FZD3, FZD6, FZD7, G3BP1, G6PD, GAB1, GABARAP, GABRA1, GABRB2, GAK, GALNT11, GAPVD1, GATA4, GATA6, GATAD1, GATAD2B, GBF1, GBP4, GCFC2, GCNT1, GDA, GDNF, GEMIN7, GFM1, GFPT1, GGA2, GGA3, GID4, GIGYF1, GIT2, GJA1, GLB1, GLDC, GLG1, GLS, GLUD1, GLUD2, GMNN, GMPS, GNA12, GNA13, GNAS, GNG12, GNG2, GNG5, GNPDA2, GNPNAT1, GNPTAB, GNS, GOLGA4, GOLGA7, GOLGB1, GON4L, GORASP2, GOT1, GPAT4, GPC3, GPD1L, GPD2, GPHN, GPSM1, GRB10, GREB1, GRIA3, GRIN2B, GRN, GSK3B, GSPT1, GSTK1, GTF2A1, GTF2B, GTF2F2, GTF2H3, GTF3A, GTF3C1, GTF3C3, GTF3C4, GTPBP2, H1-2, H1-5, H2AZ2, H2BC17, H2BC5, H3-3B, H3C12, H4C6, HACD3, HACE1, HADHB, HAND2, HARS2, HBEGF, HBP1, HBS1L, HCFC1, HCN2, HDAC4, HEATR1, HECTD1, HECTD2, HERC2, HES1, HEY1, HGSNAT, HIF1A, HIF1AN, HIF3A, HIGD1A, HIPK2, HJURP, HLA-A, HLA-C, HLA-DMB, HLA-DRB1, HMGCS1, HMGN1, HMGN5, HMMR, HNRNPA1, HNRNPA3, HNRNPF, HNRNPH1, HNRNPK, HNRNPR, HNRNPUL1, HOMER1, HOXA1, HOXA5, HOXA9, HOXB4, HPRT1, HPS5, HS2ST1, HS3ST1, HSD17B1, HSP90B1, HSPA1A, HSPA1B, HSPA4, HSPA8, HSPA9, HSPD1, HSPH1, HTR1B, HUWE1, IARS1, IDH2, IDI1, IFIT1, IFNAR2, IFT52, IFT56, IGF1, IGF1R, IGF2, IGF2BP1, IGFBP3, IGFBP4, IKBKB, IL11, ILF2, IMPDH1, IMPDH2, INCENP, ING3, INO80E, INPP5A, INPP5F, INTS10, IP6K2, IPO4, IPO7, IPPK, IQGAP1, IRF4, IRS1, IRS4, ISY1, ITGA5, ITGA8, ITGB1, ITGB5, ITGB8, ITPR1, JAG1, JARID2, KALRN, KANSL1, KAT7, KAT8, KCND2, KCNE1, KCNH2, KCNJ2, KDELR2, KDM1A, KDM6A, KDM6B, KIDINS220, KIF1A, KIF1B, KIF20A, KIF20B, KIF2A, KIF3B, KIF5A, KIF5B, KIFC1, KIRREL1, KLC1, KLHL22, KLHL42, KLHL9, KMT2A, KMT2B, KMT2D, KPNA1, KPNB1, KRAS, KTN1, LAMA5, LAMC1, LAS1L, LATS1, LATS2, LDB1, LDHB, LDLR, LEPR, LGR5, LIFR, LIMA1, LIMK2, LIMS1, LIN7A, LIN7C, LLGL1, LMAN1, LMNA, LNPEP, LONP2, LRP10, LRP6, LRP8, LRR1, LRRC8A, LSM14A, LSM14B, LSM8, LUC7L3, LYPLA2, MACROH2A1, MACROH2A2, MAGED1, MAGT1, MAP1A, MAP1B, MAP2K1, MAP3K2, MAP3K3, MAP3K5, MAP3K7, MAP4K3, MAPK1, MAPK10, MAPK6, MAPK8, MAPK8IP3, MAPKAPK2, MARK3, MAT2A, MATR3, MBNL1, MBOAT2, MCCC2, MCFD2, MCHR1, MCL1, MCM4, MCM6, MCM7, MDM2, MDM4, MED1, MED11, MED13, MED14, MED21, MED24, MEF2A, MEF2D, MET, MFAP3, MGAT4A, MGLL, MGRN1, MIB1, MIF, MIGA2, MITF, MKKS, MLEC, MMP1, MMP2, MOB1B, MOB4, MOGS, MORF4L1, MOSPD2, MPI, MRFAP1, MRPL24, MRPL28, MRPL48, MRPS16, MSH6, MSL3, MT-CO1, MT-ND1, MT1H, MT2A, MTA2, MTHFD1, MTHFD2, MTHFD2L, MTX1, MVD, MYH9, MYLIP, MYO6, MYO9A, NAA11, NAA25, NAA50, NASP, NBN, NCALD, NCAPH, NCKAP1, NDUFAF5, NDUFS2, NECAP1, NECTIN1, NELFCD, NEUROD1, NF1, NFATC3, NFE2L2, NFIA, NFIB, NFIC, NFKB1, NFYA, NFYC, NIFK, NIN, NLGN2, NME1, NNAT, NNT, NOCT, NOL11, NOP58, NOTCH1, NOTCH2, NOTCH3, NR3C1, NRAS, NRBP1, NRCAM, NRP1, NSD2, NSF, NTRK2, NTRK3, NUCLEOLIN, NUDT16L1, NUFIP2, NUP107, NUP35, NUP58, NUP62, NUP98, NXF1, NXT2, OAZ2, ODC1, ODF2, OGA, OGDH, OGT, OLA1, OR5P2, OTUD7B, P4HB, PA2G4, PABPC1, PAFAH1B1, PAG1, PAIP1, PAK1, PAK2, PAPOLA, PAPPA, PAPSS1, PARP1, PAX6, PBRM1, PBX1, PCBP1, PCBP2, PCF11, PCK2, PCLAF, PCM1, PCNA, PDCD10, PDCD4, PDCD6, PDE3A, PDE4A, PDE4D, PDHA1, PDHB, PDHX, PDIA6, PDLIM1, PDLIM4, PDPK1, PDPR, PDS5A, PDS5B, PEF1, PEMT, PEX6, PFKM, PFN1, PFN2, PGAM1, PGAM5, PGD, PGM1, PGM2, PGM2L1, PHAX, PHF10, PHF12, PHF21A, PI4KB, PICALM, PIGC, PIGU, PIK3C2A, PIK3CA, PIM1, PIP5K1C, PIP5KL1, PJA1, PKD2, PKM, PLCB4, PLEKHA1, PLEKHA8, PLEKHM2, PLIN2, PLK1, PLPP3, PLPPR4, PLRG1, PLXNA1, PLXNB1, PMAIP1, PMVK, PNISR, PNN, PNP, PNPT1, PNRC2, POLA1, POLA2, POLH, POLR1B, POLR1C, POLR2A, POLR2D, POLR2K, POLR3A, POLR3G, POM121, POP7, POU2F1, POU2F2, PPIA, PPIB, PPIF, PPIL4, PPM1A, PPP1CB, PPP1CC, PPP1R10, PPP1R12A, PPP1R12C, PPP1R16B, PPP2CA, PPP2CB, PPP2R1B, PPP2R2D, PPP2R5A, PPP2R5C, PPP3CB, PPP3R1, PPP6C, PPP6R3, PPRC1, PPWD1, PRCC, PRCP, PRDM1, PRDX6, PRKAA1, PRKACB, PRKAR1A, PRKAR2A, PRKCE, PRKDC, PRKRA, PRMT5, PROK2, PRPF3, PRPF31, PRPF4, PRPS1, PRPS2, PRSS23, PSAP, PSEN1, PSEN2, PSMA2, PSMA4, PSMA5, PSMA7, PSMB2, PSMC4, PSMD7, PSME4, PSMF1, PTBP1, PTBP2, PTEN, PTGS2, PTMA, PTP4A1, PTP4A2, PTPA, PTPN1, PTPN12, PTPN13, PTPN2, PTPN3, PTPN4, PTPN6, PTPRJ, PTPRM, PTPRS, PUM1, PWP1, PYGO2, QKI, QSOX1, RAB11B, RAB11FIP5, RAB12, RAB14, RAB21, RAB22A, RAB2B, RAB32, RAB34, RAB3C, RAB3GAP2, RAB40B, RAB5B, RAB6B, RAB7A, RAC1, RACK1, RAD17, RAD21, RAD23B, RAD51, RAD52, RAE1, RALGDS, RAN, RANBP9, RAP2B, RAPGEF2, RARB, RASA1, RBL2, RBM14, RBM19, RBM8A, RBPJ, RBX1, RCOR1, RDX, REEP3, REEP5, REST, REV1, REV3L, RGMB, RHEB, RHOB, RICTOR, RIF1, RIOK3, RLIM, RMND5A, RNF111, RNF126, RNF128, RNF138, RNF146, RNF19A, RNF20, RNF213, RNF217, RNF220, RNF38, RNF41, RNGTT, RNMT, RNPS1, ROBO2, ROBO4, ROCK2, ROR2, RORA, RPA1, RPF1, RPIA, RPL12, RPL17, RPL22, RPL35A, RPL37A, RPL38, RPL5, RPL9, RPLP1, RPN2, RPP25L, RPRD1A, RPS18, RPS20, RPS23, RPS24, RPS3, RPSA2, RPUSD4, RRAGA, RRM2, RSF1, RSPO3, RUBCN, RUNX1T1, S100A11, SAR1A, SAT1, SCAI, SCAP, SCARB1, SCFD1, SCLY, SCN2A, SDC4, SDCBP, SEC22C, SEC23A, SEC23B, SEC23IP, SEC24A, SEC24B, SEC31A, SEC61A1, SEC62, SEH1L, SEMA6D, SERBP1, SERPIND1, SESN2, SETD2, SF1, SF3A1, SF3A2, SF3B1, SF3B2, SF3B4, SFPQ, SGMS2, SH3BP5, SH3D19, SH3GLB2, SH3KBP1, SHMT2, SHOC2, SHTN1, SIAH2, SIKE1, SIN3A, SIN3B, SIRT1, SKIL, SLC12A2, SLC15A4, SLC25A25, SLC25A3, SLC2A3, SLC75A1, SLIT2, SLMAP, SMAD2, SMAD3, SMAD4, SMAD7, SMARCA2, SMARCA4, SMARCA5, SMARCB1, SMARCC1, SMARCD1, SMARCD2, SMC3, SMC4, SMG1, SMG5, SMG7, SMG9, SMPD1, SMPD4, SNAI2, SNRNP70, SNRPD3, SNTB2, SNU13, SNUPN, SNW1, SNX1, SNX2, SOAT1, SOCS6, SOD2, SORL1, SORT1, SOX4, SOX9, SP1, SP3, SPARC, SPCS3, SPEN, SPHK1, SPRED1, SPRED2, SPSB1, SPTBN1, SRCAP, SRPRA, SRPRB, SRRM2, SRSF1, SRSF11, SRSF4, SRSF6, SRSF9, SSH1, SSRP1, SSTR2, STAT2, STC2, STEAP3, STIP1, STK3, STK4, STON2, STRADB, STRN, STT3B, STX12, STX16, SUMO2, SUN2, SUPT16H, SURF6, SVIP, SYCP1, SYK, SYMPK, SYNCRIP, SYNGR1, SYT1, TAB2, TACC1, TAF1B, TAF1D, TAF2, TAF4, TAOK1, TAP1, TAP2, TAPBP, TARBP2, TBCB, TBL1XR1, TCEA2, TCF12, TCF3, TCF7L2, TCP1, TDP1, TENT4A, TENT5A, TERF2IP, TES, TEX10, TFDP1, TFRC, TGFBR1, TGOLN2, TH, THBS1, THBS2, THOC5, THOC7, THRAP3, THSD7A, TIMELESS, TIMP1, TIMP2, TIMP3, TJP1, TLN1, TLN2, TMED10, TMEM97, TMOD2, TMSB4X, TMT1A, TNFRSF10B, TNIP2, TNKS2, TNPO1, TNPO3, TNRC6A, TNRC6B, TNRC6C, TNS3, TNS4, TOLLIP, TOMM20, TOMM70, TOP2A, TOPBP1, TOX4, TP53, TP53BP1, TP53INP1, TPD52, TPM1, TPM3, TPM4, TPR, TRAF5, TRAM1, TRAPPC1, TRAPPC10, TRAPPC4, TRAPPC9, TRIB1, TRIB3, TRIM2, TRIM26, TRIM28, TRIM33, TRIM37, TRIM4, TRIM68, TRIM71, TRIO, TROAP, TRPC4AP, TSC22D3, TSNAX, TSPAN14, TSSC4, TTL, TUB, TUBA1A, TUBA1B, TUBB, TUBGCP3, TWIST1, TYROBP, U2AF1, U2AF2, UBA1, UBA6, UBAP2L, UBE2D3, UBE2G1, UBE2H, UBE2K, UBE2L6, UBE2N, UBE3A, UBE3D, UBE4A, UBE4B, UBQLN1, UBXN7, UCHL1, UGCG, ULK1, UMPS, UNC13B, UQCRC1, UROS, USO1, USP1, USP14, USP19, USP25, USP30, USP9X, UTP11, UTP20, UTP6, UTRN, UVRAG, VAMP2, VAMP3, VAMP4, VAMP8, VANGL2, VAPA, VASP, VAT1, VCAN, VCL, VCP, VHL, VIM, VLDLR, VMP1, VPS26A, VPS33B, VPS37A, VPS4A, VPS8, VTA1, VTI1A, VTI1B, WASL, WDR75, WEE1, WIPI2, WSB2, WTAP, WWP1, XPO1, XPO7, XPOT, XRCC6, XYLT2, YES1, YIPF3, YIPF4, YIPF6, YKT6, YOD1, YWHAB, YWHAE, YWHAG, YWHAH, YWHAQ, YWHAZ, ZC3H11A, ZC3H13, ZC3HAV1, ZFC3H1, ZFHX3, ZFP36L1, ZFP36L2, ZFPM1, ZMIZ1, ZMYM2, ZNF143, ZNF217, ZNF451, ZNF777, ZNF830, ZRANB1, ZRANB3, ZW10, ZYX
Column: peerj-09-12369-s003.xlsx-PPI-from
Caption: protein–protein interactions are presented by the link. The result is showed in Fig. 5 (**Table S3**)  The PPI network of target genes of five miRNAs  Click here for additional data file

Genes (1509): AAR2, AARS1, ABAT, ABCB1, ABCF1, ABCG1, ABI2, ABL2, ACLY, ACO1, ACTB, ACTR1A, ACTR2, ACTR3C, ACVR1B, ACVR2B, ACY1, ADAM10, ADAMTS1, ADAMTS5, ADAMTS9, ADAR, ADCY1, ADCY6, ADRA2C, ADSS2, AFF4, AGO1, AGO3, AGPAT1, AGPAT3, AGPAT4, AGRN, AHCTF1, AHCYL1, AHNAK, AJUBA, AK2, AK3, AKAP1, AKAP9, AKT1, AKT2, ALDH5A1, ALDOA, ALG10B, ALK, ALKBH5, AMD1, AMDHD2, AMFR, AMOTL2, ANAPC2, ANAPC7, ANK2, ANKRD27, ANKRD28, ANP32E, ANXA2, AP2A1, AP2B1, AP3D1, AP3M1, APBA2, APC, APOA2, APOOL, APP, APRT, AR, ARAF, ARAP2, ARCN1, ARF1, ARF3, ARF4, ARFGEF2, ARHGAP11A, ARHGAP12, ARHGAP21, ARHGAP5, ARHGEF18, ARHGEF7, ARID2, ARIH1, ARL1, ARPC3, ARPC4, ARPC5L, ARPP19, ASB13, ASF1B, ASH1L, ASPH, ASPM, ATF2, ATG12, ATG2B, ATG7, ATG9A, ATN1, ATP11B, ATP2A2, ATP5F1B, ATP5IF1, ATP5MC3, ATP5MG, ATP6V0A1, ATP6V0E1, ATP6V1B2, ATP6V1C1, ATP6V1D, ATP6V1H, ATP8A1, ATRX, ATXN7, AUTS2, AXL, AZIN1, B2M, B3GNT2, B4GALT1, B4GALT3, BAG1, BAG3, BAG4, BAG6, BAMBI, BAZ1A, BAZ1B, BAZ2A, BBS10, BCL2, BCL2L11, BDKRB2, BDNF, BECN1, BHLHE40, BICD2, BIRC5, BLCAP, BMI1, BMPR2, BNIP3, BRAF, BRD2, BRD4, BRD9, BRPF3, BST2, BTG2, BTK, BTRC, BUB3, C6orf120, CAB39, CALU, CAMK2D, CAMK4, CAND1, CANX, CAP1, CAPN1, CAPNS1, CARM1, CARS1, CASP2, CASP8AP2, CAV1, CBFB, CBL, CBX2, CBX3, CBX6, CCL19, CCNB1, CCND1, CCND2, CCNE1, CCNE2, CCNG1, CCNT1, CCNT2, CCP110, CCT5, CD151, CD274, CD2AP, CD44, CD47, CD59, CDC14A, CDC27, CDC37L1, CDC40, CDC50A, CDC73, CDH1, CDK14, CDK19, CDK4, CDK5R1, CDK7, CDK9, CDKN1A, CDKN1B, CEBPA, CELF1, CENPL, CEP162, CEP170, CEP192, CEP250, CEP97, CFL1, CHD4, CHD9, CHDH, CHMP1B, CHMP2B, CHRM3, CHRNA4, CHST11, CHTOP, CIT, CLASP1, CLNS1A, CLOCK, CLTC, CMPK1, CMTR1, CNEP1R1, CNOT1, CNOT6, CNOT6L, CNOT9, CNR1, CNTFR, COA4, COG7, COG8, COL12A1, COL13A1, COL1A1, COL3A1, COL4A2, COL4A6, COL6A1, COL6A2, COMMD7, COMMD8, COPG1, COPS2, COX7A2L, COX7C, CPSF6, CREB3, CREB3L1, CRK, CRKL, CRYZ, CSDE1, CSF1, CSNK1A1, CSNK1D, CSNK1G1, CSNK2A1, CSTF1, CTDNEP1, CTDSP1, CTDSP2, CTDSPL, CTNNB1, CTNND1, CTTN, CTTNBP2NL, CUL4A, CWC27, CXCL12, CXCL5, CYP1B1, CYRIB, DAAM1, DCAF10, DCAF15, DCTN4, DDB2, DDIT3, DDIT4, DDX10, DDX17, DDX18, DDX20, DDX21, DDX28, DDX3X, DDX46, DDX5, DDX6, DEGS1, DENND1A, DEPDC1, DGCR8, DHCR24, DHX15, DHX16, DIAPH1, DICER1, DLAT, DLC1, DLG1, DLG2, DLG4, DMD, DMWD, DNAJA1, DNAJA4, DNAJB1, DNAJB14, DNAJC13, DNAJC2, DNAJC5, DNAJC6, DNM1L, DNMT1, DOCK1, DOCK9, DOLK, DOLPP1, DPF1, DPH5, DSP, DTNA, DTNBP1, DUSP10, DUSP16, DUSP3, DUSP8, DYNC1H1, DYNC1LI2, DYNLL1, DYNLL2, DYRK2, DZIP1, E2F3, E2F5, E2F6, E2F8, EAF1, ECT2, EDEM1, EDIL3, EDN1, EEA1, EED, EEF1A1, EEF1D, EEF1G, EEF2, EFNA1, EFNA3, EFNA5, EFNB2, EGFR, EGR1, EHMT2, EIF1, EIF2B1, EIF3A, EIF3H, EIF4A1, EIF4A2, EIF4E, EIF4E2, EIF4G1, EIF4G2, EIF5A, ELAPOR1, ELAVL1, ELF3, ELK4, ELMO2, ELOB, ELOVL4, EMC10, EMC3, EML4, ENAH, ENTPD4, ENTPD6, ENY2, EP300, EPB41L1, EPHA4, EPRS1, ERBB2, ERBB3, ERC1, ERF, ERLIN2, ERO1A, ERP44, ETS1, EXO1, EXOC8, EYA3, EZH2, EZR, FASN, FAT1, FAU, FBLN2, FBN1, FBXL14, FBXL19, FBXL2, FBXO11, FBXO31, FBXO32, FBXO41, FBXO44, FBXO5, FBXW11, FBXW4, FECH, FEM1B, FER, FGF1, FGF12, FGF2, FGFRL1, FKBP1A, FLNA, FLNB, FLT1, FLT4, FMN1, FMNL2, FMR1, FN1, FNBP1, FNBP1L, FOS, FOSB, FOXK1, FOXK2, FOXN3, FOXO1, FOXO3, FOXP3, FPGS, FRS2, FSTL1, FTL, FUT8, FYN, FZD3, FZD6, FZD7, G3BP1, G6PD, GAB1, GABARAP, GABRA1, GABRB2, GAK, GAN, GAPVD1, GATA4, GATAD2B, GATM, GBF1, GBP4, GCFC2, GCH1, GCNT1, GDNF, GEMIN7, GFM1, GFPT1, GGA2, GGA3, GIGYF1, GIT2, GJA1, GK5, GLB1, GLDC, GLS, GLUD1, GLUD2, GMNN, GMPR2, GMPS, GNA12, GNA13, GNAS, GNB1, GNE, GNG12, GNG2, GNG5, GNPDA1, GNPDA2, GNPTAB, GNS, GOLGA4, GOLGA7, GOLGB1, GOLIM4, GORASP2, GOT1, GPAA1, GPAT4, GPC3, GPCPD1, GPHN, GPSM1, GRB10, GREB1, GRIA3, GRIN2B, GRK6, GSK3B, GSPT1, GSTK1, GTF2A1, GTF2B, GTF2F2, GTF2H3, GTF3A, GTF3C1, GTF3C3, GTF3C4, GTPBP2, GTSE1, H1-0, H1-2, H1-5, H2AC13, H2AZ2, H2BC17, H2BC5, H3-3B, H3C12, HACE1, HADHB, HAND2, HBEGF, HBS1L, HCFC1, HCN4, HDAC4, HEATR1, HECTD1, HECTD2, HERC2, HEY1, HGSNAT, HIF1A, HIF1AN, HIF3A, HIGD1A, HIPK1, HIPK2, HIPK3, HJURP, HLA-A, HLA-C, HLA-DMB, HLA-DRB1, HMGCS1, HMGN1, HMMR, HNRNPA1, HNRNPA3, HNRNPAB, HNRNPDL, HNRNPF, HNRNPH1, HNRNPK, HNRNPR, HNRNPUL1, HOMER1, HOXA1, HOXB4, HOXB9, HPRT1, HPS4, HSP90B1, HSPA1A, HSPA1B, HSPA4, HSPA8, HSPA9, HSPD1, HSPH1, HTR1B, HUWE1, IARS1, IDH2, IDI1, IFIT1, IFNAR2, IFT56, IGF1, IGF1R, IGF2, IGFBP3, IGFBP4, IKBKB, IKBKG, IL6ST, ILF2, IMPDH1, IMPDH2, INCENP, ING3, INO80E, INPP5F, INSIG1, INTS10, IP6K2, IPO7, IQGAP1, IRF4, IRS1, IRS4, IRX5, ISCU, ITGA5, ITGA8, ITGB1, ITGB5, ITM2B, ITPR1, JAM2, JARID2, KANSL1, KAT8, KCNC2, KCNE1, KDELR2, KDM1A, KDM5A, KDM6A, KIAA1549, KIF1A, KIF1B, KIF20A, KIF20B, KIF2A, KIF3B, KIF5A, KIF5B, KIFC1, KIRREL1, KLC1, KLHL22, KLHL42, KLHL9, KMT2A, KMT2B, KMT2D, KPNA1, KPNA4, KPNA6, KPNB1, KRABD3, KRAS, KTN1, L3MBTL1, LAMC1, LAMP2, LARP4, LAS1L, LATS1, LATS2, LDB1, LDHA, LDHB, LDLR, LGI2, LGR4, LIMA1, LIMK2, LIMS1, LIN7A, LIN7C, LMAN1, LMNA, LNPEP, LONP2, LPP, LRP6, LRP8, LRR1, LRRC4B, LRRC8D, LSM11, LSM8, LUC7L3, LZTFL1, MACROH2A1, MACROH2A2, MAGED1, MAGT1, MAL2, MAP1B, MAP2K1, MAP3K2, MAP3K3, MAP3K4, MAP3K5, MAP3K7, MAP3K9, MAPK1, MAPK10, MAPK6, MAPK8, MAPKAPK2, MAPRE2, MARCKS, MARK3, MATR3, MBD4, MBD6, MBOAT2, MCFD2, MCHR1, MCL1, MCM3, MCM4, MCM6, MCM7, MDH1, MDM2, MDM4, MECP2, MED1, MED11, MED12L, MED13, MED14, MED21, MED22, MED24, MEF2A, MEF2D, MET, MGAT4A, MGAT5, MGRN1, MIB1, MIGA1, MITF, MKLN1, MKNK2, MLEC, MMP1, MMP2, MOB1B, MOB4, MON2, MORF4L1, MORF4L2, MOSPD2, MPHOSPH8, MPI, MPL, MRPL24, MRPL42, MRPL48, MRPS16, MSL1, MSL3, MT-CO1, MT-ND1, MT1G, MTA2, MTHFD1L, MTHFD2, MTHFD2L, MTPN, MTX1, MUC5B, MYC, MYLIP, MYO10, MYO6, MYO9A, NAA11, NAA30, NAA40, NACA, NAGPA, NBN, NCALD, NCAM1, NCAPH, NCKAP1, NCS1, NDRG1, NDUFAF5, NDUFS2, NECAP1, NECTIN1, NEFL, NELFCD, NEUROD1, NF1, NFATC3, NFE2L2, NFIA, NFIB, NFIC, NFIL3, NFKB1, NFYA, NFYC, NHLRC3, NIFK, NIN, NKIRAS2, NLGN1, NME1, NME6, NMNAT2, NNT, NOP58, NOTCH1, NOTCH2, NOTCH3, NPC1, NPRL3, NR1D2, NR3C1, NR4A3, NRAS, NRCAM, NRP1, NSA2, NSD2, NSF, NTN4, NTRK2, NTRK3, NUCKS1, NUCLEOLIN, NUDT5, NUP107, NUP35, NUP62, NUP98, NXF1, OAT, OAZ1, OAZ2, ODC1, ODF2, OGT, OLA1, OTUB1, OTUD7B, P4HA2, P4HB, PA2G4, PABPC1, PAFAH1B1, PAFAH1B2, PAIP1, PAK1, PAK2, PAPOLA, PAPPA, PAPSS1, PARD6B, PARK7, PARP1, PARS2, PAX3, PAX6, PBRM1, PBX1, PBX2, PBX3, PCBP1, PCBP2, PCCA, PCF11, PCGF5, PCLAF, PCM1, PCNA, PDCD10, PDCD6IP, PDE4A, PDE7A, PDHA1, PDHB, PDHX, PDIA6, PDPK1, PDPR, PDS5A, PDS5B, PEF1, PERP, PEX12, PFKM, PFN2, PGM1, PGM2, PHAX, PHF10, PHF12, PHF19, PHF21A, PI4KB, PICALM, PIGP, PIK3C2A, PIK3CA, PIM1, PIP5K1C, PIP5KL1, PJA1, PKM, PKN2, PLCB4, PLCD3, PLEKHG5, PLK1, PLPP3, PLPPR4, PLRG1, PLXNA1, PLXNB1, PMAIP1, PMEPA1, PMVK, PNISR, PNP, PNPT1, PNRC2, POLA1, POLA2, POLH, POLR1B, POLR1C, POLR2A, POLR2D, POLR2K, POLR3A, POLR3G, POM121, POM121C, POP7, POU2F1, POU2F2, PPFIA2, PPIA, PPIB, PPIG, PPIL4, PPIP5K2, PPM1A, PPP1CB, PPP1CC, PPP1R10, PPP1R12A, PPP1R2, PPP1R9B, PPP2CA, PPP2CB, PPP2R1B, PPP2R2D, PPP2R5A, PPP2R5C, PPP3CB, PPP3R1, PPP4R3A, PPP6C, PPWD1, PRCC, PRCP, PRDM1, PRDX6, PRELID1, PREX1, PRKAA1, PRKACB, PRKAR1A, PRKAR2A, PRKCE, PRKDC, PRKRA, PRLR, PRMT5, PROK2, PRPF3, PRPF31, PRPF4, PRPS1, PRPS2, PRSS23, PSAP, PSEN1, PSEN2, PSENEN, PSMA2, PSMA5, PSMA7, PSMB2, PSMC4, PSMD7, PSME4, PSMF1, PTBP1, PTBP2, PTDSS1, PTEN, PTGS2, PTMS, PTP4A1, PTPA, PTPN1, PTPN12, PTPN13, PTPN2, PTPN3, PTPN6, PTPN9, PTPRJ, PUM1, PWP1, PYGO2, QKI, QSOX1, RAB11B, RAB11FIP2, RAB12, RAB14, RAB18, RAB21, RAB2B, RAB32, RAB34, RAB3C, RAB3GAP2, RAB40B, RAB5B, RAB6B, RAB7A, RABGAP1, RAC1, RACK1, RAD17, RAD21, RAD23B, RAD51, RAD51D, RAD52, RAE1, RAI1, RALGDS, RAN, RAP2B, RAPGEF2, RAPGEF4, RAPH1, RARB, RASA1, RASSF5, RBL2, RBM14, RBM19, RBM8A, RBPJ, RBX1, RCOR1, RDX, RECK, REEP3, REEP5, REST, RETREG1, REV1, REV3L, RGMB, RGS7, RHOB, RIC1, RICTOR, RIOK3, RLIM, RMND5A, RNF103, RNF111, RNF126, RNF138, RNF139, RNF146, RNF19A, RNF20, RNF213, RNF217, RNF220, RNF41, RNGTT, RNMT, RNPS1, ROBO2, ROCK2, ROR2, RORB, RPA1, RPF1, RPIA, RPL12, RPL17, RPL22, RPL35A, RPL37A, RPL38, RPL5, RPL9, RPLP1, RPN2, RPRD1A, RPS18, RPS20, RPS23, RPS24, RPS3, RPSA2, RRAGA, RRM2, RRP12, RSF1, RSPO3, RTL10, RUFY3, RUNX1T1, RYK, SAFB, SAMD8, SAR1A, SAT1, SCD, SCFD1, SCN2A, SDC4, SDCBP, SEC11A, SEC22C, SEC23A, SEC23B, SEC23IP, SEC24A, SEC24B, SEC31A, SEC61A1, SEC62, SEH1L, SEMA6D, SEPHS1, SERBP1, SERINC5, SERP1, SERPINH1, SESN3, SF1, SF3A2, SF3B1, SF3B2, SF3B4, SFPQ, SGCB, SGMS2, SH2B1, SH3BP5, SH3D19, SH3KBP1, SHMT2, SHOC2, SIAH2, SIKE1, SIN3A, SIN3B, SKIC2, SKIL, SLC15A4, SLC35A1, SLIT2, SLMAP, SMAD2, SMAD3, SMAD4, SMAD5, SMAD7, SMARCA2, SMARCA4, SMARCA5, SMARCB1, SMARCC1, SMARCD1, SMARCD2, SMC3, SMC4, SMG1, SMG5, SMG7, SMPD1, SMPD4, SMYD3, SNAI2, SNRNP70, SNRPD3, SNU13, SNUPN, SNW1, SNX1, SNX2, SOCS6, SOD2, SOX6, SP1, SPARC, SPCS3, SPEN, SPHK1, SPIN1, SPRED1, SPRED2, SPRY4, SPSB1, SPTBN1, SRP54, SRPK2, SRPRA, SRPRB, SRRM2, SRSF1, SRSF11, SRSF4, SRSF6, SRSF9, SSH1, SSRP1, SSTR2, STAT2, STC2, STEAP3, STIL, STIP1, STK26, STK3, STK35, STK39, STMN1, STON2, STRN, STT3A, STT3B, STX10, STX12, STX16, SUMO2, SUN2, SURF6, SVIP, SYCP1, SYK, SYMPK, SYNCRIP, SYNGR1, SYT1, TAB2, TAF1B, TAF1D, TAF2, TAOK1, TAOK2, TAP1, TAP2, TAPBP, TARBP2, TBL1XR1, TBX3, TCEA2, TCF12, TCF3, TCF7L2, TCP1, TDP1, TDRD7, TENT4A, TERF2IP, TEX10, TFDP1, TFRC, TGFBR1, TGOLN2, TH, THBS1, THBS2, THOC5, THOC7, THRAP3, THSD7A, TICRR, TIMELESS, TIMM17B, TIMM8B, TIMMDC1, TIMP1, TIMP2, TIMP3, TJP1, TKT, TLK1, TLN1, TLN2, TMED10, TMEM258, TMSB4X, TMT1A, TNFRSF10B, TNIP2, TNKS2, TNPO1, TNRC6A, TNRC6B, TNRC6C, TNS3, TOLLIP, TOMM20, TOMM5, TOMM70, TOP2A, TOPBP1, TOX4, TP53, TP53BP1, TP53INP1, TPD52, TPM1, TPM3, TPM4, TPR, TPT1, TRAM1, TRAPPC1, TRAPPC10, TRAPPC3, TRAPPC4, TRAPPC9, TRIM2, TRIM26, TRIM27, TRIM28, TRIM33, TRIM37, TRIM4, TRIM68, TRIM71, TRIO, TRPC4AP, TSN, TSNAX, TSPAN14, TUBA1A, TUBA1B, TUBB, TWIST1, TXLNA, U2AF1, U2AF2, UBA1, UBA6, UBAP2L, UBE2D3, UBE2G1, UBE2H, UBE2K, UBE2L6, UBE2N, UBE3A, UBE3D, UBE4A, UBE4B, UBQLN1, UBXN7, UCHL3, UCK2, UGCG, ULK1, ULK2, UNC119, UNC13B, USO1, USP1, USP10, USP14, USP34, USP47, USP9X, UST, UTP11, UTP20, UTP6, UTRN, UVRAG, VAMP2, VAMP4, VAMP8, VAPA, VAPB, VASP, VAT1, VCAN, VCP, VEGFA, VHL, VIM, VLDLR, VPS11, VPS26A, VPS37A, VPS8, VTA1, VTI1A, VTI1B, WARS1, WASF2, WASL, WDR5B, WDR75, WEE1, WIPI2, WSB2, WTAP, WWP1, XPO1, XPOT, XRCC6, YAP1, YES1, YIPF3, YIPF6, YKT6, YWHAB, YWHAE, YWHAG, YWHAH, YWHAQ, YWHAZ, ZBED6, ZC3H11A, ZC3HAV1, ZEB1, ZEB2, ZFC3H1, ZFP36, ZFP36L1, ZFPM1, ZIK1, ZMYM2, ZNF143, ZNF175, ZNF197, ZNF207, ZNF217, ZNF226, ZNF253, ZNF257, ZNF264, ZNF267, ZNF268, ZNF337, ZNF398, ZNF439, ZNF460, ZNF484, ZNF496, ZNF551, ZNF577, ZNF585A, ZNF585B, ZNF611, ZNF614, ZNF664, ZNF678, ZNF681, ZNF703, ZNF708, ZNF711, ZNF74, ZNF740, ZNF770, ZNF771, ZNF773, ZNF792, ZNF830, ZNHIT6, ZRANB1, ZSCAN25, ZYX
Column: peerj-09-12369-s003.xlsx-PPI-to
Caption: protein–protein interactions are presented by the link. The result is showed in Fig. 5 (**Table S3**)  The PPI network of target genes of five miRNAs  Click here for additional data file

Paper: PMC8552790
